Paper: PMC11749484 (part 2 of 4)
Source: Rummagene, which extracts columns of genes from supplementary tables. Genes are given as human symbols even where the study used another organism, and not in the table's order.

Column: lnae036_suppl_supplementary_tables_s2.xlsx-Up-regulated-Unnamed_4
Genes (431): MDK, SEZ6, CDK11A, FAM221B, H2BC11, LEUTX, SERPINF2, LOXL3, SRRM5, ATOH1, TLCD3B, LAX1, ATP4A, C20orf96, INSL3, KRTAP5-1, JCHAIN, ERICH4, OR2K2, TCF23, PSORS1C2, RASGEF1C, SPATA21, ZNF727, KNOP1, PEG10, NPPC, HAVCR1, UCN3, CCDC27, FCGR3B, CAMK2N1, CALR3, NLGN4Y, NKX2-3, LILRA6, IRX2, SIX3, GLB1, ARSG, KRTAP2-4, GDF1, GPR32, OR1N1, CEACAM8, PRODH2, ZNF883, MPPED1, C10orf120, LRRC69, TMEM145, ACSM5, PMEL, CFAP44, TEKTIP1, CYP4F22, GRAPL, TMEM176A, DNASE2B, H1-1, FER1L5, IL38, CARTPT, SPI1, POMZP3, PRMT8, TIAM2, SLC7A4, AMN, NKX2-2, TEX13A, KCNT1, PROX2, TINAGL1, GLTPD2, OR2B6, OR10G2, TBC1D16, MSGN1, SOX5, APOL5, KLK14, GDNF, ELANE, SLFN14, DNAJC28, IQCJ, FRRS1, RALGAPA2, GSC2, GPR3, EDAR, MVB12A, DKKL1, GHRH, PCDHA4, PGAM4, CWC27, OR10G9, KCNH4, DCST1, ARHGAP44, STH, SI, SLC10A4, UNCX, PLA2R1, HBE1, THEM5, GABRR2, RDH8, RAB41, APLF, DAPK2, PLAGL2, MAGEB16, LMTK3, SPACA5, CELF4, TEKTL1, SEMG1, SHD, KCNF1, EFCAB5, GDF11, CTAG1A, LRRC17, HOXD4, SLC22A11, SPANXN5, OR9H1, FAM25A, GSTA2, OR56B1, NKX6-1, FAM184B, CIRSR, KCND3, TYW1B, SDR9C7, C10orf67, PPP1R14D, HPSE2, TREM1, LRRC4C, XIRP2, RASGRP4, GJA9, RBM4B, MIOX, MYL11, LYLDT1, CRNN, PIWIL3, FSCN2, CCDC163, PIP5KL1, IPMK, ZC3H11A, ZNF480, OR6M1, C1QTNF9, KPNA5, BHLHE23, TCL1B, OR8I2, IGLL1, CRCT1, RBMX2, SMTNL1, IFT54, BARX1, LCE3A, TCP11L2, AHSG, C19orf38, VWA2, PLEKHD1, DIO2, NPFFR1, LHFPL7, PERM1, MS4A2, A4GALT, EN1, STARD6, GRIN3A, NKX6-2, OR10A5, C11orf65, RNF133, UBE2NL, CARD14, RAD52, HTR1B, PAGE5, BLK, OR2T6, RPF2, LEKR1, PAK5, HOXA6, NPB, HP1BP3, OR4A15, PODXL2, CLEC17A, RLN2, TAT, LDHC, TMEM225, PHACTR3, KDM4A, GRIN2C, CLCA1, ABCA2, CMTM8, DENND1C, POLH, SESN3, DAAM2, CPLANE2, CD37, LILRA2, SPANXD, ZMYND11, CCDC30, GJB3, TADA2A, PRCD, HMX3, NRAP, C2CD4D, GPR151, TG, SP9, CDC5L, CADM4, CCSAP, RGS17, OR4C11, PSD2, DYNLT4, DTNB, INSC, SATL1, ANKRD2, NOG, F12, XG, GLI4, SH2D5, GRXCR2, C12orf42, RIBC2, PRR35, CCDC34, PRRG2, URAD, OR2H2, CHIT1, CCDC181, LLPH, OR5I1, DNAI3, TNR, OR4C45, RPGRIP1, LRRC26, CA3, GPR50, CCDC70, H2BW1, SRARP, MBD3L5, CLEC10A, PARD3, TP53TG5, ZGRF1, TRIM51, CDK6, ART5, LILRB1, TRAF2, PRR23C, NUTM2F, OSR1, SERPINA7, STAC3, BEND4, CFAP210, RGS7BP, XAGE2, BFSP2, BEND5, ENDOU, IFNA6, GFI1B, ZNF287, LIX1, MESP2, CDH20, RGSL1, LRSAM1, WDR25, CD160, SLC22A9, OR51B6, ANO4, CPNE9, TIMD4, DBX1, MATK, HRK, GARIN6, DPPA5, LRRTM4, LIN7B, TRAPPC3L, LMX1B, ACTL7A, FLACC1, NPM2, TERT, CALML3, MRPL20, NOBOX, GLP2R, CACNA1S, ZCCHC2, PHF14, C16orf82, FSCB, ZNF830, SLC6A17, DBP, STX19, IL4I1, PTPN11, RPS4Y1, FAM133A, TERB2, PCDHGB6, PFN4, CCDC141, RETN, NAT8, PAX4, AMPD1, CALY, IL20, ADAM30, SLC38A8, OR6C74, NKX6-3, TPSD1, TAS2R5, LRRC20, PRDM9, TCOF1, CA10, PRR7, TBX18, NRK, TEX44, NECAB2, CFAP276, DEFA5, DNAH8, TULP2, KIR2DL1, CFAP54, NGF, LYG2, BTNL8, SULT6B1, SLC17A4, PDCD1, PRM3, OR4C16, NOS1, SHOX2, IL27RA, H2AC1, KRTAP5-7, CEP295, ACHE, PRSS12, ZNF563, OR1L8, TRIM60, PHF3, C20orf144, ACTL8, TAF1D, PAGE1, OVCH2, PRDM12, SPINK13, AKNAD1, INHA, FGF3, BPIFB4, ZNF835, NKAPL, ADAMTS20, SPMIP7, MYL2, IL1RAPL2, GC, IRAK1BP1, HTR1A, EME2, APEX2, OR51F2, NLRP5, CTNND2, PUM3, CCR7, OR11H1, MNX1, ZNF385A, LANCL3, TIMP4, FHAD1, FBXO2, GPR75, CT47A1, SPACA4, HCRTR1, FAM47C

Column: lnae036_suppl_supplementary_tables_s2.xlsx-Up-regulated-Unnamed_5
Genes (760): TGM1, RAB20, ZSWIM4, VPS37B, TMEM132C, MORN5, MEF2A, UGGT1, NECTIN4, RASAL1, GTF3C5, CBLC, PUM2, STEAP4, HOXB5, EPHB3, TMEM154, PLD5, GNAQ, VASP, SGPP2, NFIA, GGT6, TRMT2A, C1orf87, PGF, C19orf81, GAS2L2, CHRNA6, ADAM22, TP53INP1, SYNJ2BP, MESP1, NPHS2, BTAF1, ZDHHC11, CLDN16, ZNF589, AZGP1, CNOT11, MT1F, CEL, TXNDC16, RORB, DAPP1, BCL2L2, PIP5K1B, ARSA, SCGB2A1, HPSE2, TRAK1, BICDL2, CAPN6, TSC2, GRIN3B, RALBP1, ATG16L1, SCGB1D2, CNDP2, SULT2B1, PLEKHG4B, FNIP1, DDI2, HIF3A, KCNG1, IFT70A, TRPM2, GGTA1, PLEKHM1, ZNF783, FAM107A, TMEM80, SLC16A6, DTX2, PDK4, TWF2, IYD, MCEE, PTK6, BAIAP2, GPR135, TMEM141, ANKUB1, METAP1, PTGDS, HGD, IRF6, ENTPD3, NUP153, CKB, TLR2, ORAI2, TGM5, ADD1, ICA1, ABCB9, MAML3, ALDH6A1, ANK3, PLCH1, FKRP, APOL4, SRRM2, KHDRBS3, IL1RN, DUSP4, TSHZ1, PINX1, WWC1, MOCOS, ROCK2, CFAP206, FBXW9, ANKRD35, FOSL2, PLA2G4F, IGSF9, ST3GAL3, SLC25A29, FOLR1, RAB25, NADK2, ATXN3, NRXN3, LMTK3, PDE8B, CAMK2B, NQO1, GOLGA8A, KAT2B, NEK10, USF2, SLC33A2, GGTLC1, FAM177A1, TSC22D3, SLC24A4, CCDC146, RASSF6, GPR15LG, KBTBD3, PIR, PIWIL2, RAD54B, CENPC, TMEM102, CIMIP2B, MROH1, OR2M7, SMOC2, NHERF1, NFIB, CDR2L, ITGB4, SRCAP, NRCAM, ADIRF, MPPED2, DYTN, DCDC2B, SLC26A7, C20orf96, CNOT1, EBLN2, RABL2B, TMPRSS9, GAL, ARHGAP32, PTBP3, MCCC2, ENPP4, RTEL1, PGAM2, SHROOM3, SLC23A1, RGS9BP, VTCN1, NTRK3, GGTLC2, PBX2, P2RY2, SQLE, SYTL1, LPAR3, TM4SF4, P4HA1, MCC, ITPRID2, PLLP, PYM1, TNNC1, RAB11FIP1, CCDC39, RTL10, TFEB, CAMP, IKZF2, LATS1, CAMKK2, METTL27, VILL, CALCRL, CES4A, ATF6B, ISG20, PPARG, MMP23B, UCK2, GMEB2, STXBP6, MFSD6, LIPN, MEGF10, ZBTB16, COL23A1, PPP1R1A, OFD1, SULT1E1, LRRC46, USP43, SLC47A2, NUDT22, ADGRA3, MMP15, UGT2B10, HOXB3, LARGE2, POU5F1, PAPOLA, ADARB2, OPRK1, NPR3, BTC, CYSRT1, SNTG2, TMEM101, LRRC26, MAFF, ANGPT1, R3HDM4, NRN1L, TFCP2L1, ENTPD2, SIDT1, CHRNG, FRAT2, SMG5, MGA, CIAO3, HMGCS2, PKHD1L1, DOCK5, MGST2, ITGB6, ATP7B, PSAT1, RAB11FIP4, CDKL1, CCDC71, ANKRA2, LRRTM1, KCNJ12, NOS1, TREX1, WASHC2C, MED18, UCP3, MERTK, SCGB1D1, PROM2, SERHL2, AMD1, ABCG1, HS3ST6, CYP26A1, MPZL2, ALPL, NTN4, GATAD2B, ALDOA, CFAP73, PLAGL2, BCAM, OCA2, EPC1, CYB5A, MT1X, PEBP4, XK, MUC1, ATP6V0E2, MT1E, LONRF3, SRGAP2B, ARL17B, SOX7, DYNLT4, SLC39A2, IL20RA, PEA15, CAPS, CABYR, CSRNP1, OR7G3, SLC2A10, HOXA6, CMYA5, SIRT7, TMEM184A, EDA, VGLL1, TMEM61, TRPM6, MCAT, GSAP, SLC25A48, TOB1, ITGB8, BLOC1S1, CAPSL, SH3RF2, HOMER2, SEZ6L, GLRX, SPATS2, NCOA4, DNALI1, PEDS1, ZKSCAN1, SYT4, STOML3, PER1, LRRC4B, RAB1B, FSTL3, PCDH1, UNC5B, CITED4, ABCA5, PLCXD3, PEX6, GAD1, VEPH1, SLC26A2, DNAH9, CHODL, TMED6, ATP12A, DCXR, PDE6A, KRT8, GRHL2, PAXBP1, TLR5, UBALD2, AKAP19, OR7A5, TDRD9, ANKRD36B, NDRG2, C6orf118, SLC7A4, VLDLR, MMP26, RTP5, SELENOO, AGAP1, NAF1, FETUB, EPS8L2, PLD6, HPS5, FBXW5, ENTPD8, HES5, GMIP, PCYT2, TPGS1, PTN, ZNF468, NXF3, LRRC37A2, ZBTB2, RAB27B, PTGS2, BARX2, POPDC1, ABCA12, PKP2, LRRC75B, MAB21L3, PLA2G4D, FBXL15, PCSK6, CLIC3, UBA7, DDX17, MS4A8, TEKT4, ERBB4, HS6ST1, MARVELD2, PDZD8, RBM47, APOL2, DPEP3, SCGB1D4, RABGGTA, KLF7, SACK1B, PRB3, CHKA, LLGL2, CIZ1, ACTB, SHISA8, GPR157, USP33, SNX30, TCF7L1, HOXB8, ATP6V1G1, CUEDC1, BANK1, OVOL1, ZBED2, TFPI2, ABCA2, ST3GAL6, CTNNA2, ST7, DRC2, DGKD, CRYBG3, SRRM4, THAP4, MCOLN2, SLC34A2, KRT31, A2ML1, INSYN1, SLFN5, TTC21A, UNC13D, MTNAP1, RGS7BP, MSLN, TPPP, HEBP2, ZMYND11, KIAA1958, SPMIP6, EHF, MAT1A, AVPR1A, TPPP3, AK8, ELMO3, SECISBP2L, ASRGL1, CWH43, OPHN1, ITGB3, AFDN, SMIM5, NAGLU, GABRP, SFTA2, CTSZ, FBXO42, GSN, PWWP2B, PER2, TENT5A, EXOC4, PDZD2, ASPG, CILP, RAB26, SPINK8, SLC4A7, ALKAL2, EFCAB10, SOX6, GALK1, WASF1, OR1I1, ADAMTS8, FBXO27, DDX3X, DNAI7, ANAPC4, ROPN1L, ZNF486, SHROOM1, TUBGCP6, FMO5, DBP, COL9A2, GMPR, MOGAT1, C4orf33, LGR5, LNX2, MOCS3, MICAL2, GSTA3, ZNF474, NANOS3, RAB15, TMCC3, SLITRK5, PPTC7, GPX2, MAP2K6, CYB561, MARK1, NR4A2, THEM4, DUOX1, ZMYND10, DLGAP4, SIAH3, WHRN, HOXB4, PLEKHH3, SLC12A3, ALDH3B2, FRYL, SLC43A1, SAMHD1, JUP, ARHGEF5, XDH, LRRC37A3, TOMM20L, TAS1R3, PNPLA8, SYBU, MME, AKAP14, LOC100652777, FRK, EPHA4, ZBTB48, ZDHHC9, ACTN1, RNF19B, MORC4, TMEM144, RAMP2, RANBP17, ITGBL1, PAPSS1, PRR15L, DNAJB13, ERV3-1, EVX1, LNX1, ADAP1, DRC1, ACSM1, SLC46A2, TM7SF2, DKK2, LGR4, WFDC2, PLEKHF1, FGF18, FAM110C, KLHL28, RAC3, MIER3, MCCD1, SLC12A6, NME3, SYT14, LRRC1, SLC25A10, FREM2, CHST4, RXFP1, PRAME, FGF14, MFSD6L, SMIM24, CTH, BTNL9, PMM1, S100A5, SERPINA4, GP2, CREB3L1, GATA2, CRYBG2, KLF15, CCDC159, SWSAP1, PTPRM, OCIAD2, PPL, NLGN4X, SLAIN1, COA8, ZNF436, MTG2, PITPNM3, TMEM139, SMAD9, PHF8, FXYD4, SLC39A14, DSG2, GDA, CDH16, GP5, YPEL4, FAM174A, COX16, TRPM4, GLYATL3, CENPT, TESMIN, FOLR3, ATP13A4, SGCD, FGGY, AK4, LCN12, ATP2B2, KCNN3, CNST, CDC42BPG, RGS11, DUOXA1, FOXA2, PRKAG2, C16orf89, TNNT1, IPMK, GP9, CNTN3, DUSP2, OSR2, NIPAL2, LY75, PTGS1, RALGAPA2, SERPINA5, GBA3, ALDH1L2, FGD4, TLK2, CERKL, CLDN22, AXIN2, NALF2, STX19, NIPAL1, SERINC5, KCNC3, DNAI1, TSPAN5, SREBF2, KRTAP4-11, NLRP2, ZNF524, MAP2K3, DLX5, SPINT3, HECTD4, SLC31A2, SRSF6, NOD2, KCNJ18, AMN, RNF183, GDPD3, DAPK2, RNF31, CA4, ZFP36L2, PLA2G10, ALCAM, SH3GLB2, UGT8, RASSF7, AGMAT, FAM107B, ABO, LRIG1, ELP3, GCNT4, NBEAL2, MNMIP1, SIPA1, PIK3C2G, GTPBP3, RGPD6, HECTD3, RGS4, CDC14A, ARRDC1, CDK3, MED16, GAGE7, LINGO3, PRKX, GLDC, ZC3H7B, WNK4, TLR3, HAGH, SDK1, LENG9, HSD11B2, PLEKHG7, ZNF750, SGK1, KLHL31, ST6GALNAC1, BIRC3, CLDN24, PCP2, COBL, CKMT2, TNFRSF13C, PAX2, FKBP5, CPT1A, LMNTD2, MTLN, OR10H1, NR2F1, TMED4, ENPP3, SPAG4, SLITRK6, PRR23C, TRIM2, USP53, GALNT10, DIAPH2, C19orf33, NKPD1, DIPK1B, PNMT, CDS1, DRICH1, PGAP6, ALDH1L1, MARK2, MECOM, NOXA1, PPP1R1B, AK7, UNC5A, KYAT1, CEP350, CMTM8

Column: lnae036_suppl_supplementary_tables_s2.xlsx-Down-regulated-GSE26787
Genes (891): CD300A, FZD10, MKS1, ICOSLG, DACT3, C4BPA, CCDC160, SEC31B, ITPR1, KCND3, LAX1, TPCN2, PSG9, DPP9, MAP3K4, ZDHHC8, CTC1, SOX9, GPR146, KIR2DS5, TMC8, CPVL, SERTM1, LAMC2, GADD45A, DNER, ZAP70, SATB2, SOD2, RELT, ITGB3, GALNT15, ZNF683, RGS1, TBC1D2, NUDT10, MOB3C, PSTPIP1, WAS, NODAL, ABCC9, LRATD2, RNF166, TEAD4, SLC22A23, ADAMTS19, JAKMIP1, MRGPRF, NABP1, ZSCAN12, ITGAX, SPINK2, KCNAB3, SPOCD1, RIPOR3, MGST3, INPP4B, PCDHB6, CSF3R, CARD16, LAMA4, DPP6, ZC2HC1C, TSPAN1, FHL3, DOCK2, LEAP2, ICAM2, PHF19, CCDC178, IRAK3, AKT3, CD96, SLC15A4, MYBBP1A, ARHGAP30, FPR3, SORCS1, CCDC80, IL18, TBXA2R, NPB, A2M, ITGB1BP1, CNTNAP1, RGS16, CCDC149, TMEM229B, LPAR1, CCDC60, SAMD10, IL3RA, ENOX1, VIPR1, TP53I11, P2RY6, CD1E, SLC16A7, MAPK8IP2, PHF21A, ZNF486, TMEM59L, AIRE, VAT1L, SMTNL2, ATCAY, LST1, GAL3ST1, NRTN, ST3GAL4, TTC39A, CD247, TRPC4, SLC7A7, CDA, CLDN12, MALL, CCL4, DPP4, FAM167B, SCARF1, SLC12A8, HOXC4, UPB1, ICAM1, IL17D, PCDHB5, ACADSB, CYP3A4, SLFN13, PCDH9, SLC9A1, PTPN14, ADCY1, NCDN, SLPI, QTGAL, C10orf62, BST2, KIR2DL2, GPX3, ORAI1, PDK2, ZNF334, C1R, TMC5, PLEKHA4, TAGAP, SLC25A19, DNAH10, CENPT, RGS18, DZIP1L, SLC2A13, TOP3B, ETS2, STUM, LAIR1, IQSEC1, AOC2, TUBB6, BDKRB2, F12, KIR2DL5A, ZNF524, CNTN4, ERAP1, CACNB2, CLCN6, ZFP41, ZNF485, FILIP1, KIAA0513, HCLS1, ADGRL4, PRRT3, PGBD1, MAP3K7CL, MAP6D1, TMEM140, H4C9, ARHGEF28, KDR, GFOD2, KIR3DL3, GPR4, CSF2RB, DIPK1A, TNFAIP2, ASCL2, CATSPERZ, IMPA2, TPM2, ADCY4, GPSM3, KCNJ8, IGSF10, DPF3, GGT5, MYH9, GBP4, TNFRSF11A, IQSEC3, B3GNT8, PLEKHM1, MAGI3, TSNARE1, PIK3CG, MS4A1, PKDCC, PLAT, IRX3, GPR176, TMEM45A, ARHGEF15, GAST, RPUSD1, DOK6, OSMR, LRFN5, HOXD4, VPS13D, NKX6-2, MAB21L4, MAPK12, BMERB1, C2, COTL1, CSF2, LRFN3, FBXO10, LDLRAD3, HAVCR2, APOL3, RNASE2, ARHGAP9, PAEP, GZMB, HPGDS, UNC5C, LYVE1, PRKG1, MAMSTR, ETV7, DCAKD, CLDN4, CLDN19, AGAP3, CX3CR1, NAV1, PVRIG, TMEM190, AOC3, INHBB, CIMIP6, PTPN7, ENO2, RASGRF2, PBX3, NECTIN1, ANXA2R, IL18R1, PTGIS, CXCL9, ZNF865, BMP4, TRPV2, SLC35G2, CCND3, KIR3DL1, KCNC3, BCL6, ANTXR2, SFTPB, TNFSF13B, CYBC1, SYTL2, TMEM37, MSN, EPAS1, RASSF9, TRAF5, CFAP45, ST3GAL5, NPM2, GALM, CGREF1, SLC6A12, FLT3LG, CFD, STOM, CYP27C1, NGF, POLA1, CLDN8, PDZK1, KCNK6, DLEC1, UNC5CL, F8, GIMAP1, ZDHHC14, GPR15LG, SLC46A3, KIAA1755, TIPE2, MYBPC3, CEP250, DLL4, HLX, MED9, LMO7, RAMP3, KCNN1, SNTA1, SPDYE2, TRIM47, PTK2B, EFNA1, ZNF341, SLC4A3, LY96, TGFA, CYP24A1, KIF5A, IDO1, PHEX, ZNF354B, BATF, FAM161A, SLK, TRAF3IP3, CFB, RASGRP1, LYPD3, EPB41L1, TMPRSS13, FLRT3, SYT1, ADAMTSL1, ASPHD2, TGFBR2, RAD51D, B3GALT5, WNT7B, HKDC1, CCND2, GHRL, THPO, CHST6, ENTPD6, CA12, FAM241A, TCN1, CD7, GFPT2, VCAN, KLHL42, RBPMS2, SMAD6, GPRC5B, AQP1, FAM131B, WDFY4, ZNF554, ZPLD1, CYB5R5, CDKN2B, PLAU, RAPGEF5, PLXNC1, RNASE4, CATSPERD, GPR162, IL18BP, TNFRSF11B, CAP2, ITGAD, CACNA1C, MYT1, CPNE8, ELMO1, SYNPO, AJM1, ADGRB3, PTGER2, PTPRE, ARRB2, GALNT13, RELB, PRL, RTP4, HAND2, KCNK4, ABCA6, GPR160, ARHGAP29, S100A6, PPFIA3, RASAL3, IRAG1, CTSC, ADGRF1, GPR18, HGF, S100A4, ZNF311, TLCD5, DNAJC6, SCN2A, AGRP, MAP3K10, TRANK1, JAK3, MMRN2, ATP6V1E2, HPS1, MSRB3, SLC15A1, BORCS5, KIF12, HAS2, MAF, CD37, AP4S1, CLEC1A, ARK2C, SFXN3, GPR65, LBP, ST6GALNAC6, ARHGAP4, BCL2L10, SPAAR, CYTIP, KIR2DS1, CFAP221, ILDR2, ANGPTL1, H2AC14, E2F3, RAB4B, SLIT2, SP140L, LYPLAL1, B4GALNT2, LAMB3, FBXO17, ID4, IRAG2, CASTOR2, FYN, RGS17, SLC14A1, CYP2C18, B4GALNT3, MICAL1, RHOF, KIR2DS2, PLXDC1, KIR2DL1, EIF5A2, MTMR11, CYSLTR1, SLC9D1, PLEKHO1, PDE3A, USP25, PI16, FST, CCL8, RDH10, ZNF594, SAMD3, CD5, NEUROG1, ARHGAP45, MC1R, SLC35F1, KIF7, CD79B, SIGLEC1, SEMA6A, ARL9, PGM5, CASP1, PAIP2B, PMP22, HSD3B7, DUSP10, ELL, TMEM45B, PTPRCAP, DHX58, SESTD1, SYT8, TFAP2E, SLC9A7, ARHGAP42, KRT24, ZNF480, ASIC1, MYRF, GLS, CCDC148, ZNF746, MIEF2, C1QTNF3, MAP2K1, PAPSS2, S100A9, PHYHIP, KIF21B, BMP6, CLUH, ADGRL3, GMFG, STAP1, MYO1G, TMPRSS2, FCMR, DEPTOR, CYP2W1, TUBA4A, PDE3B, ITGA7, SIRT4, PTPDC1, P2RY1, NNMT, PROS1, CCDC102A, C7, GPX4, BCL9L, CSF2RA, TMCO6, HOXC6, CRH, AHSP, KLK4, PLEKHO2, MPP3, SULT4A1, EPB41L3, TBXAS1, LRIG3, CD1C, ZNF595, PID1, CXCL14, TRPM8, ZNF239, ADAMTS3, NUPR1, PLAAT3, IKZF3, HYAL1, CROCC, TMEM64, ABLIM3, PCBP3, STK32A, NOS3, KRABD1, SLC4A8, P2RX7, MGP, OR13C4, ANXA13, TSPAN8, GJA5, C1orf116, GPR183, RASGRP2, SEC14L5, CAPN12, ANKS6, LMCD1, HCST, FAM3C, GSDMC, SEMA4F, GFOD1, CD1D, ALDH8A1, CCL2, LIMS2, IFITM1, GNB3, SLC1A5, RAI2, SETD1A, CD300C, CYP4V2, IL36R, PCOLCE2, TMEM92, FBLN2, MAP3K14, CSTA, TYRO3, GABRA2, DKK1, NOL4L, TANGO6, PIGR, TEX15, P3H3, SLC5A6, SVEP1, CD48, ATP8B2, TEK, EHBP1L1, CD55, ABI3BP, PTPN22, CD300LB, TNFAIP8, CPXM2, ANOS1, ROR2, TSKU, CERK, TSPAN32, ADAMTS1, GPBAR1, ADM5, PLA2G15, STAB1, ITGAL, TOGARAM2, RASGEF1A, CACNA2D3, SELL, SPIRE2, SLC35B4, MOCS1, ZNFX1, POLE2, FKBP1B, BCAS4, CDH3, CRTC1, CPAMD8, PTAFR, UTRN, THRB, MMP21, SV2A, LMOD1, FCN1, EMB, TMEM150C, EDNRB, MFAP4, WASF1, ITGA2B, KRT81, LINGO3, SRD5A3, TTBK2, TBC1D22B, HMX1, KIR2DL4, SCN1B, PIM1, C1QTNF6, SH2D2A, FXYD6, CYP3A7-CYP3A51P, ABCB8, MDN1, CNN1, HOXA7, CCDC106, MYH11, C10orf67, OAS2, SLC30A1, SLC9B2, CLSTN3, SHB, INSIG2, NUTM1, FHIP1A, LCP2, PLAC9, TMEM125, WDR76, ZNF696, RTEL1, CRYAB, MADCAM1, GPX1, THEMIS2, KIAA1586, LITAF, SLAMF8, TTC22, ARHGAP24, AKR1B10, TNK2, SLC23A3, SLA, COXFA4L2, HTR2A, CD84, TYMP, CLSTN2, MFGE8, KRT7, TRIM29, KCNIP3, CTSA, PPARGC1A, IL15, BACH2, ZNF34, GABARAPL1, MAPK8IP3, MRM1, BCO1, CYTH4, CCDC3, PRKCB, ITK, SOCS3, RASA3, LTB4R, CLU, STX1A, LDHD, THEMIS, DLK1, HAUS8, SOD3, CASP4, ARHGAP25, BATF3, TTLL9, PODNL1, TRIM14, FBLL1, SLC1A1, LIMK2, ITGA3, TLCD2, ZBTB48, ABR, ADAMTS15, TMEM88, RBMS3, EVX1, HS6ST2, ZDBF2, MX2, LEKR1, STARD5, DDO, PLAAT4, ADAM19, CD40, NKD2, VEGFB, PCDHB12, ZGLP1, ZNF608, KIF5C, PAPPA2, TMEM71, FAR2, GLB1L2, CCDC184, PHLPP2, NCKAP1L, BCAS1, SPINK5, VAMP5, GZMK, GRID1, CYP2A13, GIMAP4, TBC1D10C, TBC1D25, PABIR3, GZMA, MUC16, NKAIN3, S100A3, ZFP30, VILL, ABI3, PLAUR, SH2D3C, PLA2G2A, PPFIA2, HAP1, ABCC3, CARD11, CXCR3, RASGEF1B, APLN, GRIA1, CATSPERE, LIG1, ENDOD1, SLC22A4, CYP11A1, GPR3, RBFOX1, FOXF1, PODN, HPN, GRIA3, FXYD5, PRR16, MMP9, CEP152, TOX3, CCDC112, NCF4, GSTA3, PXDC1, FXYD2, CPS1, EDEM1, RIMS2, NAGPA, CDKL2, ATF3, PIK3CD, TBX19, TGFB3, IFITM2, CAMK1, RSPO3, SLC7A2, AKNA, DNASE1L3, MAP1A, EPHA2, THSD7A, TRMT44, ORM1, TINAGL1, STXBP4, EEIG1, ACTA2, TLE3, ANG, SLC43A3, SERPINB8, PLEKHS1, FRZB, ST6GALNAC3, CEACAM5, ZNF219, VPS9D1, MILR1, ZBTB16, ENPEP, OSGIN2, DMWD, HS3ST1, PARVG, SASH3, S100A1, SETD7, IPCEF1, NAB2, PYHIN1, ZNF335, LY86, SP110, UBE2L6, ABCA3, WNT5B, BRICD5, MICAL3, AOX1, FBLN5, ADH1C, MROH8, TAFA2, APBB1, ST6GALNAC4, COL8A1, RBMS2, ADAM23

Column: lnae036_suppl_supplementary_tables_s2.xlsx-Down-regulated-GSE58144
Genes (315): HSD17B12, SERPINH1, TUBGCP6, PPP2R5E, XRN2, ANO6, SLC25A27, ZNF391, SPINK13, EHMT1, GTF3C2, HCN1, ADAMTS6, ZNF30, TDP2, REL, ZNF189, AS3MT, MRPS31, PRKRA, MED20, FCRL4, ZNF267, THBS3, CDKN2AIP, NELL2, CNGB3, POSTN, SNN, TEKT3, C1QTNF8, PGBD3, AGGF1, LRRIQ1, TGFBI, EIF6, HTR1B, TSPYL4, KRT25, ARHGAP31, MDM4, NDST4, TBX3, ZCCHC12, RAP1B, NUFIP1, DGKQ, RANGRF, BIN3, ARID2, ANKS6, EDAR, CFAP68, MAP4K1, ACVR1, RBMXL1, PIK3R3, IFNA16, DZIP1L, ARMH3, EMC2, TMEM98, DYNC1LI1, JAK2, DLG3, NUCB2, DHX29, NPRL2, ENTHD1, MSRA, SMARCC2, RNPEP, CD3G, NRIP3, SMAD2, SGK3, APH1B, KLHL32, GDE1, WNT5A, ZNF385D, AHI1, RHOBTB3, EXTL2, NGEF, PPM1F, JMY, LAMP5, SREK1, EPDR1, THY1, OR5C1, INKA2, CCDC91, APTX, YY1, CA12, H1-6, AZIN1, BCL2L1, OSBPL1A, CLEC1B, KDM4B, GZF1, STK11, NCDN, EFNB3, CHRNB3, TAMALIN, CCNE1, CDH6, MYOM2, FAM43A, UXS1, C1D, RSRC2, SDHAF3, OAT, DOK6, OR13H1, ACTR6, CPSF1, NME7, KRTAP2-4, DLL4, ZNF75A, ZFC3H1, RYK, TIMM17B, KRTAP13-2, CLDND2, POFUT3, CC2D1B, PEX2, ARHGEF26, PRODH, ROR1, ECI1, SIN3A, STEAP2, PRKCI, ANKRD13D, ZNF492, CCNI2, MUC7, ALDH9A1, RASGEF1A, SPNS3, PTAFR, RCE1, ZNF404, DENND1C, SEMA4D, KLHL13, XRN1, COL24A1, OR52N1, PCYOX1L, EFCAB7, ZDHHC15, SPECC1, OR3A1, SENP5, PDE8A, TYW3, CEP290, ZBTB2, ABCD4, TRDMT1, VOPP1, SLC8A2, RBM25, IL1RN, OR5B2, TEDC1, OR5K1, ADGB, CUL7, PTH, SLC27A1, COX20, LGALS1, WDR11, OR8B2, PRELID3B, ST8SIA6, ACSS1, ZNF512, MIF, EIF2S1, ORC4, PAQR4, RPLP2, PSPC1, CTH, UNC119B, SAP30L, GALNT12, ESPNL, VPS50, SAPCD2, BAZ1A, HSBP1, OR51G1, ERBIN, FAM117B, GALNTL6, STK31, C5orf15, PDE8B, LDHD, AUTS2, KCNJ13, GPC5, TMEM25, KCNA5, TMEM14A, PRIMPOL, UBXN8, SP6, WFDC10A, PRSS35, PIR, PRMT6, SDCCAG8, MAP4K2, FLYWCH2, FAM47C, BTG1, ZC3H14, NPY2R, TAS2R60, TTC7A, KIAA0753, ADAMTSL4, IFT80, TENM4, RSPH14, DYNLL1, ZNF558, DRC4, TSPAN10, SYNPO2L, CPEB4, MIB1, DPP10, SCNN1B, ZNF711, PAPOLG, UBA3, PPIP5K2, DZIP3, EIF4E, IHO1, CEP83, IRX5, UBE2E2, SPRYD7, SLC37A2, MIDN, AGPS, CRY1, COMMD9, KIAA1328, WNT3A, HMOX1, WASHC5, PURG, ABCB1, TAF9B, PHF21B, RHOG, GSTM2, CR1, RCHY1, GFRA4, MAEA, EFCAB11, GYPE, ZNF260, DEFB112, FAM185A, GRB14, PPIL4, MYLK4, SCLT1, CDADC1, PSG8, WIF1, REV1, TNFRSF25, GPRIN3, FAM76B, SVOPL, ARMH4, ZNF197, OTUD6A, CNTFR, DSE, HSPH1, TMEM252, DUSP6, TBC1D32, UBXN2B, COG5, PRKAB2, GPR179, CAPN5, FLRT3, RNFT1, SNURF, DCTD, ATP7A, VMO1, RPE65

Column: lnae036_suppl_supplementary_tables_s2.xlsx-Down-regulated-GSE71331
Genes (367): KRT13, SDC3, CATSPERB, NNMT, ADAM19, ADPRHL1, HAMP, TMEM52B, ANOS1, SOD3, ATAD3C, C12orf75, WNT11, KCNK3, CCNF, PYDC1, PDLIM7, CYP24A1, KCNH1, UROC1, CRYM, FCER1G, NKAIN1, PMAIP1, DYSF, JDP2, TIMP3, HOXC6, LBH, S100Z, SLC6A12, CDH15, OAS3, SPON1, KCNH6, ADGRF1, SERPIND1, GPX3, WNT4, TNFAIP2, TRHR, S100A6, NKAPL, TUBB3, RPS28, ASS1, LILRB2, PODNL1, EPYC, FOS, SLC17A9, UBTD1, SH2D2A, CLU, FXYD6-FXYD2, AQP3, PLEKHO1, GNG4, GOLT1A, PTAFR, CAV2, EEIG1, KCNA2, SST, HPCAL1, PTGIS, SLC6A19, CPXM1, FHL2, SLC44A4, MAF, CLEC7A, SCN1B, CD248, CXCR4, IGFBP2, CARD9, ETNK2, TRPV4, SERPINH1, CCL3, LILRA6, SNX29, VSIR, TFAP2E, CDKN2B, ADGRG6, PRSS21, CCL8, ISM1, NPR1, MRPS2, WWC3, GPX6, COMP, BOC, SLCO4A1, CNN2, ZNF497, CAMKK1, TSPAN1, TMPRSS4, CCZ1B, SRPX2, SYNPO2, PANX3, BMP4, THBS1, TREM2, A1BG, LIPK, HABP2, PPP1R14C, TREM1, ADPRH, DHRS3, IL33R, CDKN2A, BARHL2, FEZF2, PLAT, LGALS9C, DEFB112, SULF1, SIRPB2, NCF4, ENG, MUC16, C1R, WNT7A, FBXL22, FBLN2, GDPD5, CCDC187, DNAJB5, TUBB6, TAFA5, GFOD1, SYNE2, CTSL, MCEMP1, IL4R, AARD, PALMD, TGM2, FAM20A, GYPC, PLCD3, APLP2, LGI2, PAEP, AIF1L, WNT9A, RGS16, GLT1D1, MGAT5, ITGB3, HPS4, NEXN, SIGLEC9, OR10G3, MBOAT4, RAB38, VMAC, FLNA, GLUL, ITGA3, LASP1, WNT6, IGSF3, BICDL1, FSHB, TRNP1, LAMA4, ANKRD55, SSX3, SEMA3B, ACADSB, NLRP2, SIGLEC1, FILIP1L, PATE2, CFAP46, GNA15, TDO2, PSD, ZFP92, TGFA, TNFAIP6, OVCH1, ERN1, LILRB3, ABHD13, BMP1, TFF2, THY1, SLPI, MYL5, B3GNT7, FBLIM1, TNFRSF8, FMOD, PLAUR, LURAP1L, TMEM51, MYL9, TLE3, SLC36A1, B4GALT2, KRTAP3-3, FOSL1, MAP1A, S100A4, SELENOM, VEGFD, HIVEP3, AHNAK2, CXCL14, CIB4, SBSN, FA2H, SCRT2, TAGLN, ALDH3B1, MMP7, PRPF39, FBLN5, TIMP2, LAMB3, IGFBP4, H1-7, P3H2, NXPE2, ISLR, P3H3, TRIB3, ITGA5, AKR1B15, C1orf116, JAKMIP2, ADORA2A, STK32C, LBP, DACT3, TMEM61, OLR1, GPX4, HSD3B7, RIMKLB, PROM1, CD14, SCRG1, SPATA22, TSPAN15, BST2, SPP1, TIMP1, GRIN2D, SUCNR1, DPP4, RBP1, GAST, CHRNA5, RHOD, SLC11A1, IGFBP1, FABP3, CCDC167, SERPINE1, CDON, LILRB4, PROKR1, SMTN, AGR2, ADGRF4, GRXCR1, PTPRU, GUCY1B1, SLC5A10, MLPH, EFEMP1, TMEM163, CLCN7, PWWP3A, CLRN2, SLC6A20, IRAK2, C1QTNF5, ST6GALNAC2, RSPO3, GRAMD1A, SLC22A24, EHD1, TMEM63C, CYBA, FCGR2A, CAV1, MALL, LAMC2, GNB3, TYROBP, KIAA0513, CSF2RA, GPRIN1, OAS2, TRABD2B, CRAT, C1QTNF6, IGFBP6, SLC7A11, CERS2, CP, HTR2A, LIPC, MKRN3, C1QTNF1, TNF, DUSP23, IL32, RARRES1, FLRT3, NUPR1, GP1BB, GABRB3, FHIP1A, ABLIM2, SHISAL1, GATA6, APOL6, SPON2, GAS1, SPI1, DCPS, TNFRSF13C, WFDC5, KLRF2, CEP170B, PCDH17, THBS2, PDLIM2, CCND3, TMEM252, SIGLEC12, TRPC7, FNDC4, HAND2, FCN1, KIAA0930, F7, C11orf96, ARID5A, CDC42EP1, MB, TSPAN19, PPP1R14B, DUSP5, NRAP, MYL2, NR2E3, LAG3, FADS3, ST3GAL5, PCDHAC2, S100A3, B4GALNT2, VSIG4, SERPING1
